Paper: PMC3458872
Source: Rummagene, which extracts columns of genes from supplementary tables. Genes are given as human symbols even where the study used another organism, and not in the table's order.

Column: pone.0046385.s004.xls-Suppl_Table_III-Table_S3_Comparison_of_effect_sizes_for_lipid_between_Japanese_and_Europeans
Caption: interaction of effect estimates with ethnicity (Japanese vs. European) was analyzed by Cochran's Q-test (**Table S3**)  Comparison of effect sizes for lipid between Japanese and Europeans(XLS)  Click here for additional data file
Genes (18): ABCA1 ABO AFF1 APOB CETP GCKR HMGCR HNF1A KLF14 LCAT LDLR LIPC LIPG LPL PCSK9 SCARB1 SORT1 TRIB1

Column: pone.0046385.s003.xls-Suppl_Table_II-Table_S2_SNPs_tested_for_lipid_association_in_the_Japanese
Caption: Tokyo, Japan in the Amagasaki Study panel and the tier-1 CAD case-control study panel (**Table S2**)  SNPs tested for lipid association in the Japanese(XLS)  Click here for additional data file
Genes (19): ABCA1 ABO AFF1 ANGPTL3 APOB CETP GCKR HMGCR HNF1A KLF14 LCAT LDLR LIPC LIPG LPL PCSK9 SCARB1 SORT1 TRIB1

Column: pone.0046385.s006.xls-Suppl_Table_V-Table_S5_Lipid_and_CAD_phenotypes_of_candidate_genes_reported_in_humans_and_mice
Caption: involved in lipid metabolism, are located in the vicinity of 15 (of 18) loci (**Table S5**)  Lipid and CAD phenotypes of candidate genes, reported in humans and mice(XLS)  Click here for additional data file
Genes (16): ABCA1 ANGPTL3 APOA5 APOB APOE CETP GCKR HMGCR HNF1A LCAT LDLR LIPG LPL PCSK9 SCARB1 SORT1
